Paper: PMC10808912
Gene lists read by software from the paper's tables and supplementary files (Rummagene). Names were converted to human gene symbols, whatever the organism studied; row order is not kept.

Column: mmc1.docx-2-Gene
Genes (39): ACSL3 MROH7 RNF170 ZCCHC2 TLN2 PIK3CA DCHS2 RIF1 ADGRV1 KMT2C TRIOBP TNNI3K CTNNA2 GOLM1 FPGT-TNNI3K TMPRSS2 FAT2 ADCY7 CDH1 NCAN DENND2A KMT2A COL27A1 ZNF568 SLC4A2 ARFGEF3 TTN PLA2G4A CYYR1 VSIG10L LRTM3 ZNF205 PKD1 ZNF615 POM121 PRAMEF11 TOM1 UNC13C NEK4

Column: mmc1.docx-3-Gene
Genes (12): SULT6B1 ZNF761 WDR41 GARIN6 LRTM3 ALDH1L1 TTN GYG1 AOC2 DNAH8 PARP4 RPS6KB2

Column: mmc1.docx-4-Gene
Genes (32): BRWD3 ZNF518B PHACTR3 MACROD2 RIN1 WAC MFSD12 ZNF121 TJP1 NKAPL MRC1 FAM174A FAM47A ITPR1 PKHD1 ARMCX3 CDH1 IL25 YTHDF2 LAMB4 RNF170 ZNF75D CRYBG1 KIAA1614 ABHD10 MMP17 HELQ DYNC1H1 RETSAT ADGRV1 TMCC3 RFPL2

Column: mmc1.docx-5-Gene
Genes (17): AKAP13 COPG2 ZNF416 SYCP2 RNF170 ARID1A PDHB PLXND1 CUBN PISD SORBS2 FAP NIT2 DCAF12 SERPINA10 C2CD3 SLC6A15

Column: mmc1.docx-6-Gene
Genes (13): CHEK2 FOXP4 USP9X NPIPB11 ARHGEF10L ADCY4 HEXA TARS1 ELMO3 HHIPL1 ATG14 UNC13C CWF19L1
